Paper: PMC9343464
Gene lists read by software from the paper's tables and supplementary files (Rummagene). Names were converted to human gene symbols, whatever the organism studied; row order is not kept.

Column: 41467_2022_32197_MOESM8_ESM.xlsx-FigureS10-Figure_S10_Clustering_based_on_gene_expression_of_small_screen
Genes (95): ATP5F1E ATP6V0B AURKAIP1 BLVRB CLIC1 COX4I1 COX5B COX6B1 CYBA EDF1 EEF2 ELOB ENO1 FAU FTH1 FTL GADD45GIP1 GSTP1 HBG2 HBZ HMGA1 HSP90AA1 HSP90AB1 HSPB1 HSPE1 LGALS1 MRPL23 MT-CO1 MT-CO2 MT-CO3 MT-CYB MT-ND1 MT-ND4 MT-ND5 MT1G MT1H MT1X MT2A MYL6 MZT2A MZT2B NAA10 NDUFB10 NDUFB7 NDUFS6 NENF NICOL1 NOP53 PFN1 PKM POLR2L PPDPF PSMB7 RACK1 RPL10 RPL11 RPL12 RPL13 RPL13A RPL18 RPL19 RPL23 RPL3 RPL31 RPL34 RPL36 RPL8 RPLP0 RPLP1 RPLP2 RPS11 RPS14 RPS15 RPS15A RPS16 RPS17 RPS19 RPS2 RPS24 RPS25 RPS3 RPS5 RPS6 RPS7 RPS8 RPS9 SET SNU13 SRM SSR4 TMEM258 TPI1 UBA52 UQCRQ YBX1
